Source: Rummagene, which extracts columns of genes from supplementary tables. Genes are given as human symbols even where the study used another organism, and not in the table's order.

Genes (25): MED1 MED10 MED11 MED12 MED13 MED14 MED15 MED16 MED17 MED18 MED19 MED20 MED23 MED24 MED26 MED27 MED28 MED29 MED30 MED31 MED4 MED6 MED7 MED8 MED9
Column: mmc2.xlsx-master_table-patient_id
Caption: cell, tissue, and organ types using previously described bioinformatic approaches (Figures 1B and 1C; **Data S1**)  Data S1. Master Data Tables, Related to Figures 1, 2, and 3Tab 1: patient and sample-specific data. Tab 2: reference methylome data. Tab 3: ordinal scale definitions

Paper: PMC7836424
